Paper: PMC12271318
Gene lists read by software from the paper's tables and supplementary files (Rummagene). Names were converted to human gene symbols, whatever the organism studied; row order is not kept.

Column: 41467_2025_61877_MOESM3_ESM.xlsx-Supplementary_Data_1-geneid
Genes (19): AKR1C3, CRYAB, LGALS1, MVP, TRPV2, FAXDC2, RGS7BP, ALK, AR, C19orf33, OLR1, INPP5D, GDF15, ELF3, CCR10, IFIT3, SSC4D, ZNF467, U2AF1

Column: 41467_2025_61877_MOESM3_ESM.xlsx-Supplementary_Data_2-geneid
Genes (63): PTGS2, SGK1, LAG3, ACTBL2, ITPKC, CISH, DUSP26, SLC2A14, B9D2, APOLD1, NOTUM, DUSP5, EGR1, NPIPB12, IER2, NR4A3, EGR2, ARL14, GADD45B, ASTL, ATF3, BHLHE40, CCL2, TRIB1, FOSB, ZAP70, FAM110C, CLCF1, CSRNP1, CEBPD, BTG2, ZFP36, FIBIN, DUSP1, ARC, MAP3K14, DUSP2, FOSL1, C11orf96, GDNF, EGR3, SOCS3, RGS16, BCL3, CA13, NR4A1, GDF15, RASA4B, NEB, LDLR, SPRED3, SOWAHC, FOS, NR4A2, SLC2A3, KCNJ14, MCL1, FERMT3, SERTAD1, EGR4, JUNB, MAFF, GEM

Column: 41467_2025_61877_MOESM26_ESM.xlsx-Supplementary_Fig_8A-Unnamed_1
Genes (11): FOSB, AR, EGR3, ARC, EGR1, ALK, EGR4, EGR2, SOCS3, ZFP36, FOS

Column: 41467_2025_61877_MOESM26_ESM.xlsx-Supplementary_Fig_8B-Unnamed_0
Genes (6): AR, ALK, EGR1, EGR4, EGR2, EGR3
